Source: Rummagene, which extracts columns of genes from supplementary tables. Genes are given as human symbols even where the study used another organism, and not in the table's order.

Genes (7): GK, SLC2A2, SCD, FASN, G6PC1, ACTB, PCK1
Column: nutrients-14-03050.nxml--Gene
Caption: control value. The primer sequences of qPCR used in the experiment are shown in **Table 1**  Primer sequencesACTBGLUT2GKPCK1G6PCACC2SCD1FASNSREBP-1ChREBPPPARγ

Paper: PMC9332103
